Paper: PMC4430884
Source: Rummagene, which extracts columns of genes from supplementary tables. Genes are given as human symbols even where the study used another organism, and not in the table's order.

Column: ijms-40-225.nxml--Unnamed_0
Caption: Master Mix (Fermentas, Lithuania), 0.3 µl of each 10 pmol forward and reverse primers (**table 1**)  Primers used for qRT-PCRBeta actinCXCR3CXCR4IL-4IL-10IP-10SDF-1α
Genes (5): IL4, CXCL10, CXCR4, IL10, CXCR3
